Source: Rummagene, which extracts columns of genes from supplementary tables. Genes are given as human symbols even where the study used another organism, and not in the table's order.

Genes (6): OPTN, TAX1BP1, CALCOCO2, UBE2QL1, SQSTM1, TMEM192
Column: 41598_2025_20595_MOESM1_ESM.docx-0-Gene_Symbol

Genes (6): SCARB1, LGALS3, LGALS8, LGALS1, UBE2D1, VCP
Column: 41598_2025_20595_MOESM1_ESM.docx-0-Gene_Symbol_1

Genes (6): CDKN1A, APP, TFEB, PSEN1, CALR, LRP3
Column: 41598_2025_20595_MOESM1_ESM.docx-0-Gene_Symbol_2

Genes (6): RPS27A, ATG9A, TFE3, PTP4A3, NDRG1, SLC67A1
Column: 41598_2025_20595_MOESM1_ESM.docx-0-Gene_Symbol_3

Genes (6): RRAGC, RRAGB, NSFL1C, BHLHE40, BHLHE41, CIP2A
Column: 41598_2025_20595_MOESM1_ESM.docx-0-Gene_Symbol_4

Genes (6): CTCF, FOSL2, FOXA1, EP300, CEBPB, FOS
Column: 41598_2025_20595_MOESM3_ESM.docx-0-TF

Genes (6): GATA2, NR3C1, MYC, JUND, JUN, MAX
Column: 41598_2025_20595_MOESM3_ESM.docx-0-TF_1

Genes (6): USF1, SPI1, RNF2, SMARCA4, STAT3, USF2
Column: 41598_2025_20595_MOESM3_ESM.docx-0-TF_2

Genes (6): SPI1, NRF1, FOXA1, TP53, GABPA, EGR1
Column: 41598_2025_20595_MOESM3_ESM.docx-0-TF_3

Genes (6): SPI1, IRF1, MAX, USF1, NRF1, TAL1
Column: 41598_2025_20595_MOESM3_ESM.docx-0-TF_4

Paper: PMC12546856
